Paper: PMC8544337
Source: Rummagene, which extracts columns of genes from supplementary tables. Genes are given as human symbols even where the study used another organism, and not in the table's order.

Column: aging-13-203582-s001.xlsx-up-Supplementary_Table_1_Details_of_identified_DEGs_in_response_to_OA_treatment_in_MCF-7_cells
Caption: DEGs is shown in Figure 3B. The details of these DEGs are shown in **Supplementary Table 1**
Genes (259): ABHD3 ADGRF4 ADGRG1 ADM2 AHNAK2 ALDH1L2 ALK ALOXE3 AMDHD2 AMPD3 ANKRD1 AP5Z1 ARC AREG ARHGAP25 ARHGEF4 ASNS ATF3 ATF4 ATG2A BBC3 BEST1 BHLHE40 BLTP3A BTBD19 CACNA1C CALML6 CARS1 CAVIN4 CBS CCDC24 CCN3 CDH15 CDKN1A CEBPG CERT1 CFAP58 CHAC1 CLCN5 CLCN7 CLSTN2 CPEB4 CREB5 CREBRF CREG2 CRYM CSF1R CTH CTRB1 CXCL2 DCLK1 DDIT3 DHRS3 DNAJB9 DORIP1 DRGX DTNA DUSP1 DUSP10 DUSP4 DUSP5 ECM2 EEPD1 EGR1 ENTPD8 EPAS1 ERVV-2 F10 FAM167A FAM167B FBXO32 FHIP1A FLACC1 FLCN FNIP1 FNIP2 FOLR1 FOSB FOSL2 GADD45A GARS1 GCNT3 GDF15 GEM GIPR GLIS3 GNPDA1 GPNMB GPT2 GRB10 HAP1 HBP1 HERPUD1 HES2 HEY1 HIP1R HKDC1 HMGCS1 HMOX1 HOGA1 HRK HSPA5 HSPBAP1 HTR1D IFI16 IFITM10 IGFL4 IGFN1 IGSF9B IL11 IL1RN IL33 INHBE INSIG1 IRAK2 ITPRIP JAG1 KCNJ18 KCNJ2 KCP KIAA0513 KIF21B KIF26A KLHDC7B KLHL24 KLHL30 KRT16 LAMA1 LBHD2 LDLR LIF LOC102724560 LPIN1 LSAMP LURAP1L LYST MAFF MARVELD3 MCF2L MSMO1 MTUS1 MVD MXD1 MYOM3 NATD1 NCR3LG1 NEU1 NFATC4 NIBAN1 NKAIN4 NPC1 NPHS1 NR4A2 NUPR1 P4HA3 PADI1 PDE2A PDK4 PERM1 PFKFB2 PGPEP1 PIERCE2 PIM1 PINLYP PIP5K1B PIP5KL1 PIWIL2 PLA1A PLB1 PLEKHF1 PLEKHO1 PMAIP1 PPARGC1A PPP1R15A PPP1R3B PRKAG2 PSAT1 PSG4 PSG5 PSG9 PSPH PTGS2 PTPRR RAB3IL1 RASA4B RBBP8NL REPS2 RETREG1 RILP RNF223 RORB RORC RRAGC RTN4R SCARF1 SDR16C5 SERPINE1 SESN2 SH2D5 SH3PXD2B SHISA2 SLC12A1 SLC19A2 SLC22A1 SLC25A16 SLC3A2 SLC43A1 SLC6A6 SLC6A9 SLC7A11 SLC7A8 SLFN5 SMPDL3A SNAI2 SNX30 SPATA12 SPMIP1 SPOCK1 SPOCK2 SPRY4 STARD4 STC2 STKLD1 STX11 STX3 SYNE4 SYNJ2 TBC1D2 TCP11L2 TESK2 THEM5 TINCR TM4SF19 TMEM255B TMEM40 TNFRSF14 TNFSF9 TRIB3 TRIM54 TRIML2 TRPV2 TRPV3 TSC22D3 TTLL8 TUBE1 TVP23A UAP1L1 ULBP1 ULK1 UPP1 VASH2 VTCN1 WHRN YPEL2 YPEL4 YPEL5 ZBTB43 ZNF165 ZNF554

Column: aging-13-203582-s001.xlsx-up-Unnamed_13
Caption: DEGs is shown in Figure 3B. The details of these DEGs are shown in **Supplementary Table 1**
Genes (258): ABHD3 ADGRF4 ADGRG1 ADM2 AHNAK2 ALDH1L2 ALK ALOXE3 AMDHD2 AMPD3 ANKRD1 AP5Z1 ARC AREG ARHGAP25 ARHGEF4 ASNS ATF3 ATF4 ATG2A BBC3 BEST1 BHLHE40 BLTP3A BTBD19 CACNA1C CALML6 CARS1 CAVIN4 CBS CCDC24 CCN3 CDH15 CDKN1A CEBPG CERT1 CFAP58 CHAC1 CLCN5 CLCN7 CLSTN2 CPEB4 CREB5 CREBRF CREG2 CRYM CSF1R CTH CTRB1 CXCL2 DCLK1 DDIT3 DHRS3 DNAJB9 DORIP1 DRGX DTNA DUSP1 DUSP10 DUSP4 DUSP5 ECM2 EEPD1 EGR1 ENTPD8 EPAS1 ERVV-2 F10 FAM167A FAM167B FBXO32 FHIP1A FLACC1 FLCN FNIP1 FNIP2 FOLR1 FOSB FOSL2 GADD45A GARS1 GCNT3 GDF15 GEM GIPR GLIS3 GNPDA1 GPNMB GPT2 GRB10 HAP1 HBP1 HERPUD1 HES2 HEY1 HIP1R HKDC1 HMGCS1 HMOX1 HOGA1 HRK HSPA5 HSPBAP1 HTR1D IFI16 IFITM10 IGFL4 IGFN1 IGSF9B IL11 IL1RN IL33 INHBE INSIG1 IRAK2 ITPRIP JAG1 KCNJ18 KCNJ2 KCP KIAA0513 KIF21B KIF26A KLHDC7B KLHL24 KLHL30 KRT16 LAMA1 LBHD2 LDLR LIF LPIN1 LSAMP LURAP1L LYST MAFF MARVELD3 MCF2L MSMO1 MTUS1 MVD MXD1 MYOM3 NATD1 NCR3LG1 NEU1 NFATC4 NIBAN1 NKAIN4 NPC1 NPHS1 NR4A2 NUPR1 P4HA3 PADI1 PDE2A PDK4 PERM1 PFKFB2 PGPEP1 PIERCE2 PIM1 PINLYP PIP5K1B PIP5KL1 PIWIL2 PLA1A PLB1 PLEKHF1 PLEKHO1 PMAIP1 PPARGC1A PPP1R15A PPP1R3B PRKAG2 PSAT1 PSG4 PSG5 PSG9 PSPH PTGS2 PTPRR RAB3IL1 RASA4B RBBP8NL REPS2 RETREG1 RILP RNF223 RORB RORC RRAGC RTN4R SCARF1 SDR16C5 SERPINE1 SESN2 SH2D5 SH3PXD2B SHISA2 SLC12A1 SLC19A2 SLC22A1 SLC25A16 SLC3A2 SLC43A1 SLC6A6 SLC6A9 SLC7A11 SLC7A8 SLFN5 SMPDL3A SNAI2 SNX30 SPATA12 SPMIP1 SPOCK1 SPOCK2 SPRY4 STARD4 STC2 STKLD1 STX11 STX3 SYNE4 SYNJ2 TBC1D2 TCP11L2 TESK2 THEM5 TINCR TM4SF19 TMEM255B TMEM40 TNFRSF14 TNFSF9 TRIB3 TRIM54 TRIML2 TRPV2 TRPV3 TSC22D3 TTLL8 TUBE1 TVP23A UAP1L1 ULBP1 ULK1 UPP1 VASH2 VTCN1 WHRN YPEL2 YPEL4 YPEL5 ZBTB43 ZNF165 ZNF554

Column: aging-13-203582-s001.xlsx-down-id; aging-13-203582-s001.xlsx-down-Name
Caption: DEGs is shown in Figure 3B. The details of these DEGs are shown in **Supplementary Table 1**
Genes (67): ABCA1 ABCB1 ADGRD2 ADGRL2 ANKRD2 ARID5B ASZ1 ATOH8 AXIN2 BMP4 C12orf57 C1orf116 C1orf198 CACNG4 CCN1 CCN2 CLDND2 CSNK2A3 DAPK1 DIO2 DKK1 EDAR EDN1 EDN2 EEF1AKMT4 FGFBP3 FOXD2 GLTPD2 GRIN1 HOXD9 INHBB KCND3 LRRC15 MEOX1 MESP1 MISP3 MYLIP NKX2-1 NMT2 NPY4R NRXN3 OLR1 PKDCC PKP2 PLK2 POU3F2 PPAN PTGER4 PXYLP1 PZP RHOV ROR1 SEMA7A SERF1B SLC16A9 SLC27A2 SLC27A6 SOX18 SP5 SP6 STXBP6 THBS1 TMEM139 TMEM52B TMTC2 VGLL3 ZNF488
